Paper: PMC11562851
Source: Rummagene, which extracts columns of genes from supplementary tables. Genes are given as human symbols even where the study used another organism, and not in the table's order.

Column: 40246_2024_688_MOESM3_ESM.xlsx-Sheet1-Unnamed_2
Genes (171): ABCA1, ADAM15, ANKDD1B, ARID3B, ATP13A1, ATPAF2, BAIAP2L2, BAZ1B, BCL7B, CACNA1C, CDKAL1, CDKN2A, CDKN2B, CDYL2, CERT1, CILP2, CLK2, CLK3, COMMD4, CORT, COX5A, CPLX3, CSK, CSPG4, CYP11A1, CYP1A1, CYP1A2, CYP7A1, DFFA, DNMT3A, DPM3, DRG2, EBF1, EDC3, EFNA1, EFNA3, EFNA4, ELL, ELOVL6, ENTREP3, ESR1, FADS2, FDPS, FEN1, FES, FGFR2, FOXP1, FURIN, FZD9, GATAD2A, GBA1, GCNT4, GDF15, GID4, GLI2, GMIP, GNB1L, GTF2I, GTF2IRD2, HAPLN4, HCN3, HDDC3, HIBADH, HMGB1, HMGCR, HOXC10, HOXC4, HOXC5, HOXC6, HOXC8, HOXC9, HSPA4, HTR3A, HTR3B, IMP3, INHBB, ISYNA1, JAZF1, KRTCAP2, L3MBTL3, LDHAL6A, LDLRAD4, LMAN1L, LPAR2, LRBA, LRRC25, LSP1, MAFF, MAN2A2, MAN2C1, MAU2, MLXIPL, MPI, MRPL23, MRPS30, MTX1, MUC1, MYO15A, MYRF, NCAN, NCF1, NDUFA13, NKX2-6, NKX3-1, NRIP1, NSMAF, PBX4, PEX14, PGD, PICK1, PKLR, PLA2G6, POC5, POLK, PPCDC, PRC1, PRMT2IP, PTCH1, PTPN9, RAD51B, RAI1, RCCD1, RPP25, SCAMP2, SCAMP3, SCAMP5, SDCBP, SEMA7A, SIN3A, SLC16A8, SLC25A37, SLC30A8, SLC50A1, SNUPN, SNX33, SPTY2D1, SREBF1, SSBP4, STRA6, SUGP1, TAX1BP1, TBL2, TBX1, TCF7L2, THBS3, TM6SF2, TMEM184B, TMEM258, TNNT3, TOM1L2, TOX3, TRIM46, TRPS1, TSG101, TSSK6, UBL7, UBXN2B, UEVLD, ULK3, UNC45A, USP28, VEGFA, VPS33B, YJEFN3, ZBTB38, ZBTB7C, ZCCHC10, ZEB2, ZMIZ1, ZNF365, ZW10

Column: 40246_2024_688_MOESM4_ESM.xlsx-Sheet1-Unnamed_2
Genes (64): ATPAF2, BAIAP2L2, BAZ1B, CDKN2B, CLK3, CSPG4, CYP1A2, CYP7A1, DFFA, DNMT3A, EFNA3, EFNA4, FDPS, FES, FZD9, GATAD2A, GBA1, GCNT4, GID4, GLI2, GNB1L, HAPLN4, HCN3, HTR3A, KRTCAP2, L3MBTL3, LRBA, MAFF, MAU2, MLXIPL, MPI, MTX1, MYO15A, NCAN, NCF1, NDUFA13, NKX2-6, NKX3-1, PEX14, PGD, PLA2G6, PTCH1, SCAMP2, SCAMP3, SCAMP5, SDCBP, SEMA7A, SLC16A8, SLC50A1, SPTY2D1, SREBF1, SUGP1, TAX1BP1, TCF7L2, THBS3, TM6SF2, TOM1L2, TRIM46, TSG101, UEVLD, ULK3, YJEFN3, ZBTB7C, ZW10
